Paper: PMC5681796
Gene lists read by software from the paper's tables and supplementary files (Rummagene). Names were converted to human gene symbols, whatever the organism studied; row order is not kept.

Column: 13075_2017_1459_MOESM1_ESM.docx-1-Gene_ID
Genes (15): AGO1, AGO2, CCNE1, CDK1, CREB1, DAPK1, DICER1, GPD1, ID2, KLF4, PANK2, PANK3, PTEN, TIMP3, TP53
